Paper: PMC7511960
Gene lists read by software from the paper's tables and supplementary files (Rummagene). Names were converted to human gene symbols, whatever the organism studied; row order is not kept.

Column: 41419_2020_3008_MOESM1_ESM.docx-0-USP29
Caption: H**1**  Supplementary Table 1
Genes (5): GAPDH, OTUB1, USP17L2, USP27X, USP29
